Source: Rummagene, which extracts columns of genes from supplementary tables. Genes are given as human symbols even where the study used another organism, and not in the table's order.

Genes (30): RAC1 GRIN2A DAXX PDGFRA SYK CDKN2A RBM10 APC TEK CIC PRKN ROS1 KMT2B PBRM1 GLI1 ARID5B BRD4 KIT HLA-B TERT ATRX BARD1 IGF1 SPOP FLT4 PPP2R1A TP63 NCOR1 MST1R CBL
Column: main.nxml--Tissue
Caption: of all available tumor tissue to assess for somatic (Table 1) and germline alterations (**Table 2**)  Investigational panel negative for germline mutations; 639× depth coverage. Tier 1 is composed of clinically actionable alterations. Tier 2 is composed of other genomic alterations in cancer-associated genes. Tier 3, not depicted, is composed of variants of unknown significanceSDHCSDHDSMAD3STK11TGFBR1TGFBR2TP53

Genes (7): APC BRCA1 FLCN BAP1 CDH1 FH MEN1
Column: main.nxml--Tier_1

Genes (7): MSH6 MSH2 NF2 MLH1 PALB2 NF1 MUTYH
Column: main.nxml--Unnamed_1

Genes (7): RET SDHAF2 RB1 SDHA PMS2 SDHB PTEN
Column: main.nxml--Unnamed_2

Genes (7): SMAD3 TGFBR1 TGFBR2 STK11 TP53 SDHD SDHC
Column: main.nxml--Unnamed_3

Paper: PMC6003430
